Source: Rummagene, which extracts columns of genes from supplementary tables. Genes are given as human symbols even where the study used another organism, and not in the table's order.

Genes (283): XRN1 CLEC4D GADD45G INKA1 NAIP SUCNR1 H2AC20 FRMD3 CASP4 EVI2A MORC2 MTHFD2 CXCL6 PLAUR GBP2 ADAM7 CD59 WARS1 WDFY3 STAT2 CD3D JAK2 DTX3L APOL2 CHMP5 CREB5 OASL SMARCD3 NME8 LILRA5 RSAD2 IFIH1 EPSTI1 DUSP3 LAP3 ADAP2 GPR141 IFIT3 VAMP5 SLC26A8 PSMB9 ACOT9 ETS1 ACTA2 CD40LG SLC22A4 SRBD1 SERPINA1 CTSL TAP2 PRRG4 CFAP68 ANKRD36B ASPHD2 ENTPD1 OAS2 SP140 RTP4 GPR84 ATP8B2 GPR183 KCNJ15 HERC5 FBXO6 H2AC18 CAPN12 C1QB PFKFB3 UBE2L6 CR1 XAF1 IFI35 URGCP POLR1E RIGI FCER1G RAB20 TMEM204 TNFAIP6 ASGR2 SEPTIN4 SPOCK2 KLF12 EPHA4 AGPAT3 SELENOM TLR2 NR3C2 HCAR3 NELL2 EEIG1 GBP1 APOL1 FCAR PHTF1 SMCO4 TSHZ2 FFAR2 ABCG1 C12orf57 LPCAT2 KRT72 LBH PARP9 AGMAT CEACAM1 CLYBL GNG10 ADM GBP5 TLR5 PARP14 CCR6 SOX8 IL18RAP TRIM22 TAP1 SCO2 CACNA1E IFI6 BCL6 PSTPIP2 DDX60 TMEM51 GZMK B3GNT8 STOM IFT38 PSME2 DRAM1 CDK5RAP2 ZNF525 SORT1 IFIT2 PML SERPING1 TRIB2 PARP10 IRF7 SESTD1 TNFRSF25 CASP5 LIMK2 GADD45B FCGR1A IL15 CALHM6 SIPA1L2 MCEMP1 OSM DYSF BATF2 BMX CXCL10 KREMEN1 CD38 IFI16 ISG15 SRPK1 MMP9 MAPK14 BLK IL1RN FCRLA HCAR2 ZNF429 TRIM5 PASK MAGEE1 IFITM1 ID3 QPCT PIK3C2B AIM2 IFI44L OAS3 SESN1 CMPK2 SIGLEC16 TCN2 SAMD9L CD27 PIK3IP1 MAP3K20 NBN SOCS3 P2RY14 GAS6 DHRS9 IKZF3 TPD52 H2BC18 ZNF438 SLC30A1 IFIT5 BIN1 MAFB DOCK9 ZDHHC19 LACTB CDK5R1 RNF213 GRAP BCAS4 GK C9orf72 C5 NDRG2 CD5 FLVCR2 GBP6 SOCS1 MYC IL7R GCH1 STX11 CD274 IGF2BP3 TESPA1 ABLIM1 GBP4 TNFSF13B TRAFD1 SIRPG SQOR ANXA3 IFITM3 TCF7 WDFY1 KIF1B LRFN3 PGLYRP1 CD151 ZBP1 CD28 SATB1 FCGBP AFF1 MYOF CACNA1I ANKRD22 DYNLT1 HK2 VPS9D1 IFI44 FCMR STAT1 APOL6 LHFPL2 LMNB1 PLSCR1 ETV7 HPSE LTB4R TIMM10 RHBDF2 OAS1 ATP6V0E2 CLEC12A MEF2D TNFSF10 HLA-DPB1 SIGLEC5 PVRIG BRSK1 TXNDC12 ATF3 PSME1 GASK1B PRDM1 COP1 EPB41L3 ABHD14A TIFA SOD2 TPM2 DHRS12 LIN7A DDIAS LILRB4 TMEM121B GYG1 ALDH1A1
Column: pone.0026938.s007.xls-TB_signature-Genes_in_TB_signature_UK_cohort
Caption: gene IDs and expression data from both gene profiles is provided as supplementary material (**Table S5**)  Genes within the TB and IFN-inducible signatures. Lists of genes within the TB signature and interferon signaling, described for the UK cohort by Berry et al [5] that match annotations of transcripts in cohorts from The Gambia (MRC) and South African (SUN). The original 393 transcript TB signature identified in the UK cohort represented 307 unique gene IDs, of which 288 matched with annotations in the expression data from the Gambian and South African cohorts. Indicated are fold changes on a log2 scale (M) and statistical significance (q) of differential expression between TB and LTBI. Positive M values indicate increased expression in TB compared to LTBI.(XLS)  Click here for additional data file

Genes (25): IFI44 IFIT5 OAS1 IFI44L IRF7 GBP5 STAT2 TAP1 IFI35 IFITM3 CXCL10 CD274 OAS2 STAT1 IFI16 GBP2 OAS3 TAP2 IFI6 GBP1 IFIT2 IFIH1 SOCS1 IFITM1 IFIT3
Column: pone.0026938.s007.xls-IFN_signaling-IFN-inducible_genes_in_UK_cohort

Genes (70): TLR5 CXCR3 FBXO6 SH3GLB1 GALT PARP9 FBXO16 FCGR2A CD5 SOD2 CASP4 FCMR SOCS3 PLCD1 ICAM1 BCL11B BIN1 ITGAL MAPK14 TNFRSF10A LY96 TNFAIP6 SERPING1 S100A9 TRIM21 GBP1 SECTM1 LMNB1 GADD45B VEGFB C1QB TRAF1 ATF3 OSM GBP2 CACNA2D3 DHRS9 ID3 UBE2L6 PLEKHG5 TCF7 ANKS6 CDC25B TNFRSF10B TNFSF10 EPSTI1 WNT10A CREB5 TRIM25 CCR6 STAT1 TNFSF13B SPIB ADM TNFRSF17 VAMP3 STX11 TLR4 NMI THOP1 ANXA3 IRF1 AIM2 NLRC4 USP20 LAP3 DYNLT1 NME3 SPOCK2 C1QA
Column: pone.0026938.s006.xls-Expression_network_genes-Unnamed_0
Caption: with their respective differential expression between TB and LTBI is provided as supplementary material (**Table S4**)  Differential expression and annotation of genes in STRING network. Genes within the functional association network depicted in Figure 5 and their differential expression between TB and LTBI, and correlation with FCGR1. Sheet 2 shows functional annotation of these genes as analyzed by the online DAVID tool.(XLS)  Click here for additional data file

Genes (83): SOCS3 EPSTI1 FCGR2A HDAC4 C1QA GBP1 IFITM3 ATF3 IRF1 SAT1 AIM2 S100A9 SECTM1 TUT7 ETV7 RAB24 ZNF438 GBP5 FLVCR2 HPSE C1QB GBP4 SAMD9L EIF4E3 ACSL1 CREB5 DHRS9 MCTP2 GBP2 CASP4 LAP3 NMI SH3GLB1 GYG1 PARP9 KREMEN1 GK BATF2 SMCO4 CEACAM1 VAMP5 TRIM21 FBXO6 OSM IGSF6 GADD45B KCNJ15 UBE2L6 TLR5 SERPING1 SCARF1 ICAM1 VAMP3 SOD2 APOL6 CD274 ANXA3 DYNLT1 HCAR3 LMNB1 TAP1 ADM TLR4 TNFSF10 FAM20A STAT1 NLRC4 SEPTIN4 STX11 TNFAIP6 FFAR2 LIMK2 MR1 MAPK14 MSRB1 TNFSF13B LHFPL2 SORT1 SLC26A8 PSTPIP2 ANKRD22 TIFA TRIM25
Column: pone.0026938.s005.xls-Pos_correlation-GeneName_Agilent_ID
Caption: top 100 best correlated genes, both positively and negatively, is provided as supplementary material (**Table S3**)  Genes with expression correlation to FCGR1. List of the top 100 genes showing strongest positive and negative correlation with expression of FCGR1 (sheet 1 indicates top 100 positively correlated; sheet 2 top 100 negatively correlated genes).(XLS)  Click here for additional data file

Genes (75): NDRG2 CCNB1IP1 ID3 DOK7 SLC41A3 ANO9 GNB1L SLC2A4RG POMT1 TNFRSF25 ABHD14A RAI1 MRPS2 IL11RA BCL11B MEGF6 NR2C2AP SPIB RUSF1 TDP1 CACNA2D3 SFMBT1 ZNF395 KLHL25 LTK BIN1 MFNG DNHD1 FCGBP GNG7 STRBP ATP8B2 THOP1 KDF1 SORBS3 HIP1R VEGFB TMEM204 PCNX2 LRRC56 RPUSD2 STMN3 FCMR LY9 GPR68 DMRTC1 AARS2 WNT10A NELL2 FARSB REPIN1 CTSF TRAF1 C12orf42 ANKS6 SPOCK2 ITFG2 ZNF500 CD5 DEXI CUTA DNASE1L3 EPHA4 SUSD3 USP20 CXCR3 NME3 LIPE PLCD1 PPP1R16B TCF7 CAMK2N1 CDC25B CCR6 CLMB
Column: pone.0026938.s005.xls-Neg_correlation-GeneName_Agilent_ID

Genes (127): HLA-DOA FCGR2B C1QA H2AC15 H2AC18 H2BW2 TNF GRIN2B H4C4 H3C13 H2BC5 H4C14 H2AC6 H4C5 H2AB2 H2BC21 H3C7 TRIM21 H3C11 C1R H2BC3 SSB H3-5 H3-4 H2BC11 H2AC19 H2AC20 C8G FCGR3A C6 FCGR1A H2AJ H2AZ2 H3-3B FCGR2A CD28 H2BC26 C4A FCGR3B H2AC11 HLA-DRA H2BC1 H4C7 GRIN2A H3C8 H2AC25 C7 H2AC16 H4C1 H2AB1 H2AC4 HLA-DRB4 H2BC9 H2AC1 C2 H3C14 IFNG HLA-DRB1 ELANE C5 H2BC12 H2BW1 SNRPD3 C8B C8A C1QB H2AC14 H4C12 FCGR2C H3C10 H4C3 HLA-DRB5 H4C8 H2AC7 H2AZ1 MACROH2A1 HLA-DPB1 H3C12 C4B CD80 H2BC13 H2BC14 HLA-DPA1 H4C2 H2AC13 H4C13 HLA-DQA2 H3C4 RO60 H3C15 CD40 MACROH2A2 HLA-DRB3 H3C2 H4C6 CTSG H2BC15 H3C6 H4C9 H4C15 C1QC CD86 H3-3A HLA-DMB H2AC17 H2AB3 H2AX CD40LG C1S HLA-DQB1 C3 H3C3 IL10 H2AC12 SNRPB C9 H3C1 H2BC18 H2AC8 H4C16 SNRPD1 H4C11 HLA-DMA HLA-DQA1 HLA-DOB H2BC17 H2AC21
Column: pone.0026938.s004.xls-SLE-Unnamed_0
Caption: LTBI in The Gambian cohort for all genes in these pathways are depicted in **Table S2**  KEGG pathway genes identified by SPIA analysis. Full lists of genes in the pathways identified in the SPIA analysis and their differential expression between TB and LTBI within the cohort from The Gambia. A few gene names derived from the KEGG pathways could not be identified within the expression data from our microarray platform. Genes with significant differential expression between TB and LTBI are indicated in black; genes with significance values of q>0.05 are indicated in grey.(XLS)  Click here for additional data file

Genes (117): H2AX H2AZ2 H4C9 H4C1 C4B H3-4 H2BC15 H2AC6 H4C14 H2AC17 H3-3A FCGR2A SSB HLA-DQB1 H4C16 H4C3 C1QB H2AC12 H2AC14 C1S H2AC1 C8B HLA-DMB TRIM21 H4C4 H2AZ1 H2AC25 H2AJ C7 H2AC11 H3-3B TNF H2BC1 FCGR3B H4C5 H3C10 C1QC H3C11 H3C15 C1R CD40LG HLA-DRB1 H2BC26 HLA-DQA1 H4C6 IFNG H2AC4 HLA-DQA2 H2AC8 C6 C5 GRIN2A H3C2 HLA-DOA H4C11 H3C6 SNRPB ACTN4 H3C3 FCGR3A H2BC11 H2AC20 MACROH2A1 MACROH2A2 H2BC13 FCGR2B HLA-DRB3 H2AB2 H2AC16 SNRPD1 H3C4 H2AC7 HLA-DRA HLA-DMA HLA-DPB1 H4C7 ACTN2 C8A C1QA H2AC15 H2BC5 GRIN2B H2BC14 H4C2 H2AC21 CD28 H2BC21 CD86 H2BC3 CTSG H3C12 SNRPD3 H4C13 RO60 HLA-DRB5 ACTN3 HLA-DPA1 C3 C2 CD80 H2AC18 C8G H3C1 ELANE HLA-DRB4 IL10 C9 H3C7 HLA-DOB ACTN1 H2BC9 H4C12 H3C8 H4C8 H2BC12 CD40 H2BC17
Column: pone.0026938.s004.xls-SLE-Unnamed_3

Genes (69): F2 CPB2 SERPINE1 C4A C8A C4B MBL2 F12 C5AR1 KLKB1 F2R A2M F5 SERPINC1 F13B FGB PROS1 MASP1 SERPING1 THBD C1QB CFH C9 F10 F3 C1QA C1QC SERPINF2 F13A1 C2 BDKRB2 MASP2 F8 C6 SERPINA1 PLAT C5 SERPIND1 CR2 C3AR1 CFB C8B C8G CD59 F9 TFPI C1R CD46 PLG C4BPA BDKRB1 C1S PROC PLAUR CR1 C3 PLAU CFI C4BPB F11 CFD FGG VWF FGA F7 SERPINA5 KNG1 C7 CD55
Column: pone.0026938.s004.xls-Complement-coagulation_cascades-Unnamed_0

Genes (68): PROS1 F11 C1R F13A1 CD55 F9 CPB2 F2 CFI C5 FGA C6 F10 SERPIND1 C3 C8B CFD KLKB1 MASP2 C1QA FGB C1S CR1 CFB CD46 C8G BDKRB2 C7 PROC PLG F7 C4BPB C3AR1 CR2 F3 SERPINE1 PLAT C2 C4B F8 F13B PLAU THBD MBL2 SERPINF2 SERPINA1 SERPINA5 PLAUR CD59 C9 CFH C4BPA KNG1 C1QC C8A A2M F2R SERPING1 FGG VWF BDKRB1 C1QB MASP1 F12 C5AR1 SERPINC1 F5 TFPI
Column: pone.0026938.s004.xls-Complement-coagulation_cascades-Unnamed_3

Genes (102): MAPK12 MAPK9 TLR9 IFNA14 IRF3 RAC1 CD14 AKT3 CD86 MAPK8 TLR7 CHUK IFNA10 PIK3CD PIK3R3 MAPK11 IFNB1 CD80 TNF SPP1 TRAF3 TBK1 STAT1 TLR6 AKT2 LY96 TLR1 CXCL8 MYD88 PIK3R5 CTSK TICAM2 IL12B CCL5 AKT1 TICAM1 IFNA13 MAP2K6 IFNA2 CD40 TLR2 IFNA5 TAB2 JUN IL6 IRF7 IRAK1 MAPK13 PIK3CB IFNA4 PIK3R2 IFNA16 IFNA21 MAP2K1 MAP2K3 CCL3 IFNA8 MAP2K4 IRF5 CASP8 IFNA1 MAPK1 IFNA17 CXCL10 CXCL11 IRAK4 PIK3CA MAP3K7 RIPK1 MAPK14 IFNAR1 IKBKG MAP2K2 TLR8 FOS RELA MAPK10 CCL4 IFNAR2 IFNA7 IFNA6 MAP2K7 IKBKB IL12A TRAF6 TLR3 TIRAP TOLLIP TLR5 IL1B IKBKE MAPK3 NFKB1 PIK3CG CXCL9 TAB1 TLR4 PIK3R1 FADD LBP NFKBIA MAP3K8
Column: pone.0026938.s004.xls-TLR_signaling-Unnamed_0

Genes (97): MAPK1 CASP8 TOLLIP FADD TLR9 TICAM2 PIK3R2 IFNAR2 IFNA5 TAB2 LY96 MAPK12 TLR2 IFNA4 CXCL9 SPP1 NFKBIA TLR7 TLR4 IFNAR1 TLR1 IFNA8 CD86 TIRAP MAP2K7 TBK1 JUN IL12A MAPK3 TAB1 IKBKB CCL4 MAP2K4 IFNA14 IKBKE IFNA21 RIPK1 TLR5 IFNA2 CCL3 MYD88 IRAK1 RAC1 MAP2K3 IRF7 TLR6 AKT3 PIK3R5 CTSK CD14 MAPK10 IL6 PIK3CB IFNB1 PIK3R1 MAPK8 NFKB1 MAP2K2 PIK3CG MAPK9 IRAK4 MAP2K6 MAP2K1 MAPK14 CD40 TLR8 LBP TICAM1 AKT2 TRAF3 TRAF6 IKBKG MAP3K7 PIK3CA CCL5 RELA IRF3 FOS IL1B STAT1 MAP3K8 AKT1 MAPK11 PIK3CD IFNA10 CHUK IL12B MAPK13 IRF5 CXCL11 IFNA6 TNF CXCL10 CD80 TLR3 PIK3R3 CXCL8
Column: pone.0026938.s004.xls-TLR_signaling-Unnamed_3

Genes (259): CXCR5 TNFSF10 TPO AMH EPOR TNFRSF17 IL5RA VEGFC CCL8 TNFRSF4 BMPR2 IL10RB CXCL9 TNFSF9 IL9R CCR6 ACVR1 IL17RB CCL5 FLT3LG VEGFA TNFRSF12A IL12A CCR1 LIFR CXCL8 IL6R IL12RB1 IL24 CXCL13 FASLG CXCL12 IL3 CCL21 IL1A IL10 GH2 HGF IL22 CLCF1 MPL TNFRSF13C CX3CR1 IFNA14 IL2RG IL22RA2 PDGFC CCL13 IL4 TNFSF18 EDAR ACKR3 CD70 CSF2RB RELT CCL16 CCL4 IL15RA TNFRSF11B TNFRSF11A TNFRSF9 TSLP CD40LG IFNA1 IL13RA1 XCL1 TGFB3 NGFR IFNA7 GHR BMPR1B TNFSF8 IFNGR2 IL23A EDA2R CCL27 CXCL3 CCL20 CXCL5 CXCL1 TGFB1 IL6ST IFNK TGFBR1 CSF1 LTA MET PRL INHBA KDR CCL4L2 IL17RA LIF IL19 TNFSF13 TNFRSF19 IFNA8 CSF3 BMPR1A PDGFB TNFSF13B IL4R OSM IFNA16 CCL11 PDGFRB PF4 TNFRSF18 IFNA21 IFNG CCR8 ACVR1B IL10RA CXCR4 EGF LEPR TNFRSF8 IFNLR1 CCL19 CXCL2 TNFRSF6B PF4V1 IFNAR1 TNF IL18 IL6 IL1RAP CNTF CCR2 IL3RA CXCR2 CD27 LTBR IFNA6 LEP IFNL1 IL1R2 CCL1 IL17B CXCL16 CXCL11 CCL4L1 INHBC CCL18 PDGFRA IL23R CSF2 IL1B TNFRSF10A EPO IL7R CRLF2 CSF3R IL2RA LTB XCL2 CTF1 CCR5 CCL26 IL11RA EGFR IL12RB2 IL2RB GDF5 CNTFR CCL7 INHBE IL20 IFNAR2 IL9 IFNA13 TNFRSF14 IL26 IFNA17 CCL3 CXCL10 IL20RA CCL3L1 IFNGR1 CCL15 IL12B TNFRSF10B IL25 IL20RB CSF1R KITLG TNFRSF10D TNFSF4 IL22RA1 IL17A TNFRSF13B CCR3 CCR10 ACVR2B TNFSF11 TNFSF14 IL13 TNFRSF10C IFNE CCL14 IL18R1 CCL25 OSMR CXCL6 IFNB1 VEGFD IFNW1 IFNA4 INHBB CCL17 IFNA2 IFNA5 AMHR2 CCL22 TNFRSF21 TNFRSF1B TGFBR2 IL11 IL21 CCL23 TGFB2 XCR1 EDA TNFRSF25 CCR7 PRLR IL15 PDGFA CXCL14 TNFRSF1A IL21R FLT4 VEGFB CXCR6 GH1 IFNL3 TNFSF12 BMP7 CCL3L3 CX3CL1 CCR9 CCL24 CCL28 BMP2 IFNA10 IL5 CXCR1 IL1R1 CCL2 IL18RAP CCR4 IL7 TNFSF15 CXCR3 ACVR2A FLT1 PPBP CSF2RA IFNL2
Column: pone.0026938.s004.xls-Cytokine-receptor-Unnamed_0

Genes (248): IL20 FLT4 CSF2RA CD27 CCR7 TNFSF9 ACVR2B LIF IL3 TNFSF15 IFNA2 CSF1R IFNL3 IL9R TGFB2 IL2RB MPL INHBA EGF CCR8 IL15RA CXCL13 IL17B BMPR1B IFNA6 CCR4 CXCL2 TGFBR1 EPO TNFRSF1A IL11 TNFRSF13C TNFRSF17 PDGFRB IFNB1 IL15 IFNAR2 GH2 IL17RB CXCL6 CSF1 TNFRSF10D IFNLR1 IL1R1 GHR VEGFB TNFRSF10B IL3RA CCL3L3 IL5 FASLG LTA IL19 CX3CR1 INHBE CCL3 IL11RA CCL22 CCL17 IL10RB IL1A ACVR2A IFNAR1 CCL4 AMHR2 XCR1 CCL5 IL12RB1 ACVR1B PDGFA IL21R MET IFNA14 CXCR6 TNFSF4 IL2RG IFNGR2 CCR1 TNFRSF25 TNFSF10 IL10 CCR2 IL22RA2 ACKR3 INHBB IL6ST IL12B CD40LG CCR9 TNFRSF6B VEGFD INHBC IL18R1 CSF2RB CD70 IL22 TNFRSF10A CCL7 IL1B IL22RA1 IL4 IL23R CCL19 VEGFA LEP EDAR IFNA4 CXCL1 TGFB3 OSM IL9 TNFRSF10C TNFRSF1B PDGFB IL4R TGFB1 NGFR CSF2 TNFSF13 PRL TNFSF13B CXCL9 IFNL1 CXCR2 GDF5 TNFRSF18 CCL13 VEGFC CCL15 CCR6 LTB CXCR3 XCL2 BMPR2 BMPR1A TNFRSF12A CCL25 FLT3LG CSF3 IL12A IL21 TNFRSF8 IL7 CCL11 IFNA8 IL12RB2 CCL16 IL20RA IL6R EPOR IL18RAP IL1R2 IL25 CXCR5 AMH IFNE CXCL11 KDR CXCL12 OSMR RELT IL2RA TNFRSF9 IL7R CCL27 TGFBR2 IFNK CCL28 TNFRSF11A TSLP IL1RAP IL24 PF4 CRLF2 IL13RA1 CCL23 IL20RB IL5RA TNFRSF11B HGF CCL8 IL23A IL13 IL17RA TNFSF18 TNFSF14 CTF1 IL10RA LIFR CXCL3 IFNW1 IL6 IFNG TNFRSF14 EGFR PRLR CXCL10 TPO TNFRSF21 PF4V1 CCL24 ACVR1 TNF IFNA10 BMP2 CCR3 XCL1 IL18 CCR5 LEPR KITLG PDGFC EDA2R EDA CCL18 CXCL14 GH1 CCL21 CXCL16 CCL2 IFNA21 CCL1 IFNGR1 IFNL2 TNFRSF4 TNFRSF19 IL17A CXCL5 LTBR TNFRSF13B CCL20 PPBP CXCL8 CCR10 PDGFRA IFNA5 IL26 TNFSF11 CCL26 CSF3R CXCR4 CLCF1 BMP7 CX3CL1 FLT1 TNFSF12 TNFSF8 CNTFR
Column: pone.0026938.s004.xls-Cytokine-receptor-Unnamed_3

Genes (94): RAC1 PLA2G6 VASP FCGR2B RAF1 HCK PLD1 GSN RPS6KB2 PIK3R3 PLA2G4D ARPC5 PIP5K1C PIP5K1A PLD2 VAV1 ARPC1B MYO10 CRK PLCG1 PLCG2 SPHK2 FCGR2C SCIN RPS6KB1 WASF3 PIK3R1 VAV3 AKT2 PRKCB PIK3CA VAV2 PAK1 GAB2 AKT3 SPHK1 ASAP3 CFL2 LAT NCF1 DNM1 LIMK1 FCGR1A MARCKS INPP5D AMPH PRKCA ARPC4 PTPRC FCGR2A PIK3CG CDC42 MAP2K1 RAC2 PLPP1 DOCK2 ASAP2 MAPK1 CFL1 PLPP2 ARPC2 PLPP3 WASF2 LYN PRKCD LIMK2 PLA2G4B WASL PLA2G4E MAPK3 DNM1L PRKCE MARCKSL1 ARF6 AKT1 PLA2G4A PRKCG WASF1 PIK3CB CRKL PLA2G4F WAS SYK ARPC5L PIK3R5 PIK3CD ASAP1 ARPC1A FCGR3A DNM2 ARPC3 DNM3 PIP5K1B PIK3R2
Column: pone.0026938.s004.xls-FCGR-mediated_phagocytosis-Unnamed_0

Genes (91): PLCG1 PRKCD PIK3R3 MYO10 PIK3CB PLA2G4D MAPK1 WASF2 NCF1 ASAP2 ARPC4 VAV1 AKT2 WASF1 CFL1 RAC2 PIK3CD WASF3 LIMK2 HCK PIP5K1A INPP5D PAK1 RPS6KB2 PLD1 PIK3R2 PLA2G6 VASP LYN SCIN SYK PLPP3 WAS LIMK1 PLPP1 PLA2G4B ASAP1 RAC1 FCGR2A FCGR2B PIP5K1C PIK3R1 DNM2 MARCKS PLD2 PRKCB GAB2 MAP2K1 PIK3CA ARPC1A DOCK2 MAPK3 AMPH SPHK1 PLA2G4F PLPP2 WASL CDC42 CFL2 PRKCE PRKCG CRKL ARPC3 SPHK2 DNM1 DNM3 MARCKSL1 DNM1L ARPC1B PTPRC VAV3 ASAP3 AKT3 ARPC2 RAF1 VAV2 ARPC5 LAT GSN PLA2G4A PLCG2 CRK ARF6 RPS6KB1 AKT1 PRKCA FCGR3A ARPC5L PIK3CG PIP5K1B PIK3R5
Column: pone.0026938.s004.xls-FCGR-mediated_phagocytosis-Unnamed_3

Paper: PMC3203931
